Source: Rummagene, which extracts columns of genes from supplementary tables. Genes are given as human symbols even where the study used another organism, and not in the table's order.

Genes (55): ABHD8, ADCY9, AKTIP, ANKLE1, ANO8, BABAM1, BICDL1, CCDC170, CLPTM1L, COX6A1, CREBBP, DCPH1, DDA1, DYNLL1, ESR1, FRY, FTO, GATC, GCN1, GTPBP3, HAUS8, INHBB, IRX3, IRX5, KLF5, LGR6, MRPL34, MSI1, MYO9B, NR2F6, OCEL1, OSR1, PLA2G1B, PTPN4, PXN, RAB35, RALB, RHOF, RMND1, RPLP0, SIRT4, SLC27A1, SLC6A18, SRL, SRSF9, SYNE1, TERT, TFAP4, TMEM185B, TMEM254, TRIAP1, USHBP1, ZBTB2, ZMIZ1, ZNF500
Column: EMS84721-supplement-Supplementary_Table_9.xlsx-PAI_pp0_1-ERNEG-PRm0-gene
Caption: 7, ten via promoter variants (Supplementary Table 8), and 180 via distal regulatory variants (**Supplementary Table 9**)

Genes (220): ADAM15, AFF4, AKR1A1, ANKRD34A, ANKRD35, ANKRD55, AP1B1, AP5B1, APOBEC3A, APOBEC3B, APOBEC3D, APOBEC3F, AQP4, ARHGEF38, ARMC3, ARPC2, ARRDC3, ATE1, ATP1B3, ATP6V1D, AZI2, AZIN1, BANF1, BRMS1, C11orf68, C21orf91, C22orf31, CAPN1, CCDC117, CCDC17, CCDC85B, CCDC88C, CCND1, CD160, CDC42EP2, CDCA7, CFL1, CHD9, CHEK2, CLK2, CMC1, CNOT9, COMMD3, CRISPLD1, CST6, CTSW, DCAF5, DLX1, DLX2, DPM3, DRAP1, DYNC1I2, ECT2, EFNA1, EFNA3, EFNA4, EHBP1L1, EIF1AD, EIF2S1, ELP1, EML2, EOMES, ERCC1, ERH, EWSR1, FADD, FAM89B, FAU, FDPS, FGF10, FGF19, FGFR2, FIBP, FOSL1, FOXI1, GAL3ST3, GHSR, GIPR, GPBP1L1, GPHN, GPR68, GRHL2, HAT1, HCN1, HJV, HNF4G, HS2ST1, HSCB, HSPA13, HSPA4, IGFBP5, IGHMBP2, IL6ST, INSYN2B, IRF2BP1, ITGA10, ITGA6, JARID2, KAT5, KCTD1, KDM2A, KLF10, KLF4, KLHDC7A, KMT5B, KREMEN1, KRTCAP2, LIX1L, LMO4, LRATD2, LRRC41, LTAP1, LTBP3, LTO1, LURAP1, MAP3K1, MAP3K11, MAP3K20, MARCHF4, MAST2, METAP1D, MKRN1, MRPL49, MRPS30, MSTO1, MTX1, MUC1, MUS81, MUTYH, MYC, MYEOV, NEFH, NPM1, NPNT, NRIP1, NSUN4, NUDT17, PACS1, PCNX3, PDE4DIP, PDGFB, PDK1, PDZK1, PEX11B, PIAS3, PIK3R3, PKLR, PLCD4, PLEK2, PNKD, POLR1G, POLR3C, POLR3GL, POMGNT1, POU5F1B, PPA2, PPM1N, PPP1R13L, PPP4R3A, QPCTL, RAB1B, RAD23B, RAD51B, RAD54L, RASA2, RBM8A, RELA, RHBDD3, RIN1, RNASEH2C, RNF115, RNF139, RNF7, RPL3, RTN2, RUSC1, SAC3D1, SAMSN1, SART1, SCAMP3, SCYL1, SETBP1, SF3B2, SIX5, SLC25A12, SLC25A45, SLC37A3, SLC39A9, SLC4A7, SLC50A1, SNRPD2, SUB1, TACC2, TBX3, THBS3, TMBIM1, TMEM69, TNFSF10, TNS1, TOE1, TOX3, TPCN2, TRIM46, TSPAN1, TXNIP, UBAP2L, UBE2Q1, UQCRH, USP25, VASP, XBP1, YIF1A, YWHAZ, ZBTB38, ZBTB7B, ZFP36L1, ZFYVE26, ZNF706, ZNRD2, ZNRF3
Column: EMS84721-supplement-Supplementary_Table_9.xlsx-PAI_pp0_1-ERPOS-PRm1-gene
Caption: 7, ten via promoter variants (Supplementary Table 8), and 180 via distal regulatory variants (**Supplementary Table 9**)

Genes (184): ADAM15, AFF4, AKR1A1, ANKRD34A, ANKRD35, APOBEC3B, APOBEC3D, APOBEC3F, AQP4, ARHGEF38, ARPC2, ATAD2, ATP6V1D, ATXN1, AZI2, BICDL1, BOLA1, C21orf91, CALR, CASP8, CATSPERT, CCDC117, CCDC17, CCDC170, CCDC88C, CCND1, CD160, CDYL2, CHD9, CHEK2, CHML, CLPTM1L, CMC1, COX6A1, CSRP1, DCPH1, DLX2, DUSP8, DYNC1I2, DYNLL1, DYNLRB2, EBF1, EFNA1, EFNA3, EFNA4, EIF2S1, ELK3, EOMES, ESR1, FARSA, FBXO32, FGF10, FGFR2, FH, FLACC1, GATA3, GCDH, GCN1, GPBP1L1, GPCPD1, GPR68, GRHL2, H2AC20, H2AC21, H2BC21, HAT1, HCN1, HJV, HSCB, HSPA4, IGFBP5, IL6ST, INHBB, IPO9, ITGA10, KCTD1, KLF1, KLF10, KLF4, KLHDC7A, KMO, KMT5B, KRTCAP2, LAD1, LGR6, LIX1L, LMO4, LRATD2, LTAP1, LTO1, MAP3K1, MAST2, MBIP, METAP2, MKLN1, MKRN1, MPP4, MTAP, MTMR11, MUC1, MUC2, MUC5AC, MUC5B, MUTYH, MYC, MYEOV, NIF3L1, NRIP1, NSUN4, NTAQ1, NTN4, NUDT17, OTUD7B, PAX9, PDE4DIP, PDZK1, PEX11B, PHLDA3, PIAS3, PIDD1, PIK3R3, PIP4K2A, PKP1, PLA2G1B, PLEK2, PLEKHO1, POLR3C, POLR3GL, POMGNT1, POU5F1B, PPA2, PPP4R3A, PTPN4, PXN, RAB35, RAD23A, RAD23B, RAD51B, RAD54L, RALB, RBM8A, RHOF, RMND1, RNF115, RPLP0, RPLP2, SAMSN1, SETBP1, SF3B2, SLC25A12, SLC4A7, SLC6A18, SRSF9, STAT5B, STRADB, SYCE2, SYNE1, TACC2, TBX3, TERT, TMEM237, TMEM254, TMEM69, TMEM80, TNFSF10, TNNI1, TOE1, TOX3, TRIM46, TRPS1, TSPAN1, TXNIP, UBAP2L, UBE2Q1, USP25, VPS45, XBP1, YWHAZ, ZBTB2, ZBTB7B, ZFP36L1, ZFYVE26, ZMIZ1, ZNRF3
Column: EMS84721-supplement-Supplementary_Table_9.xlsx-PAI_pp0_3-COMB-mX-gene
Caption: 7, ten via promoter variants (Supplementary Table 8), and 180 via distal regulatory variants (**Supplementary Table 9**)

Genes (102): ANKRD34A, ANKRD35, AQP4, ATAD2, ATXN1, BOLA1, CALR, CASP8, CATSPERT, CCDC117, CCDC170, CD160, CDYL2, CHEK2, CHML, CLPTM1L, CSRP1, DCPH1, DUSP8, DYNLRB2, EBF1, ELK3, ESR1, FARSA, FBXO32, FGF10, FGFR2, FH, FLACC1, GATA3, GCDH, GPCPD1, H2AC20, H2AC21, H2BC21, HJV, HSCB, IGFBP5, INHBB, IPO9, ITGA10, KCTD1, KLF1, KMO, LAD1, LIX1L, LMO4, MAP3K1, MBIP, METAP2, MKLN1, MPP4, MTAP, MTMR11, MUC2, MUC5AC, MUC5B, MYC, NIF3L1, NTAQ1, NTN4, NUDT17, OTUD7B, PAX9, PDE4DIP, PDZK1, PEX11B, PHLDA3, PIAS3, PIDD1, PIP4K2A, PKP1, PLEKHO1, POLR3C, POLR3GL, PTPN4, RAD23A, RALB, RBM8A, RMND1, RNF115, RPLP2, SETBP1, SLC6A18, STAT5B, STRADB, SYCE2, SYNE1, TACC2, TBX3, TERT, TMEM237, TMEM254, TMEM80, TNNI1, TRPS1, TXNIP, VPS45, XBP1, ZBTB2, ZMIZ1, ZNRF3
Column: EMS84721-supplement-Supplementary_Table_9.xlsx-PAI_pp0_3-ERALL-PRm1-gene
Caption: 7, ten via promoter variants (Supplementary Table 8), and 180 via distal regulatory variants (**Supplementary Table 9**)

Genes (12): BICDL1, COX6A1, DYNLL1, GCN1, LGR6, PLA2G1B, PXN, RAB35, RHOF, RPLP0, SLC6A18, SRSF9
Column: EMS84721-supplement-Supplementary_Table_9.xlsx-PAI_pp0_3-ERNEG-PRm0-gene
Caption: 7, ten via promoter variants (Supplementary Table 8), and 180 via distal regulatory variants (**Supplementary Table 9**)

Genes (98): ADAM15, AFF4, AKR1A1, ANKRD34A, ANKRD35, APOBEC3B, APOBEC3D, APOBEC3F, AQP4, ARHGEF38, ARPC2, ATP6V1D, AZI2, C21orf91, CCDC117, CCDC17, CCDC88C, CCND1, CD160, CHD9, CHEK2, CMC1, DLX2, DYNC1I2, EFNA1, EFNA3, EFNA4, EIF2S1, EOMES, FGFR2, GPBP1L1, GPR68, GRHL2, HAT1, HCN1, HJV, HSCB, HSPA4, IGFBP5, IL6ST, KCTD1, KLF10, KLF4, KLHDC7A, KMT5B, KRTCAP2, LIX1L, LRATD2, LTAP1, LTO1, MAP3K1, MAST2, MKRN1, MUC1, MUTYH, MYC, MYEOV, NRIP1, NSUN4, NUDT17, PDE4DIP, PDZK1, PEX11B, PIAS3, PIK3R3, PLEK2, POLR3C, POLR3GL, POMGNT1, POU5F1B, PPA2, PPP4R3A, RAD23B, RAD51B, RAD54L, SAMSN1, SETBP1, SF3B2, SLC25A12, SLC4A7, TACC2, TBX3, TMEM69, TNFSF10, TOE1, TOX3, TRIM46, TSPAN1, TXNIP, UBAP2L, UBE2Q1, USP25, XBP1, YWHAZ, ZBTB7B, ZFP36L1, ZFYVE26, ZNRF3
Column: EMS84721-supplement-Supplementary_Table_9.xlsx-PAI_pp0_3-ERPOS-PRm1-gene
Caption: 7, ten via promoter variants (Supplementary Table 8), and 180 via distal regulatory variants (**Supplementary Table 9**)

Genes (181): ABHD8, ADCY3, ADCY9, AFF4, AKAP9, ALK, ANKLE1, AP5B1, ARHGEF38, ARRDC3, ATAD2, ATF7IP, ATM, ATP13A1, ATXN7, BARX2, BMI1, BORCS8, BRCA2, C11orf65, CACNA1A, CASP8, CASZ1, CBX6, CCDC12, CCDC170, CCDC40, CCDC91, CCND1, CCNE1, CD151, CDKAL1, CDYL2, CFL1, CFLAR, CHEK2, CLPTM1L, CMSS1, COMMD3, CREBBP, CRLF1, CUX1, DAND5, DCPH1, DNMT3A, DUSP4, DYNC1I2, DYNLRB2, EBF1, EFNA1, ELL, ENTREP3, EP300, EPS8L2, ESR1, EWSR1, EXO1, FBXO32, FGFR2, FILIP1L, FKBP8, FLACC1, FOXI1, FTO, GATA3, GATAD2A, GATD1, GBA1, GCDH, GDF15, GRHL2, HOOK2, HRAS, HSPA4, IGFBP5, INHBB, IRX3, ISYNA1, JUNB, KAT5, KCNN4, KCTD1, KLF4, KLF5, KLHDC7A, KRIT1, KXD1, L3MBTL3, LPAR2, LRRC41, LRRN2, MAFF, MAP3K1, MAST1, MAST2, MAU2, MDM4, MEF2B, MRPL34, MRPS18C, MRTFA, MSI1, MTX1, MUC1, MYC, MYEOV, NBEAL2, NDUFA13, NF1, NIF3L1, NOL7, NPTXR, NRIP1, NTAQ1, NTN4, NUDT17, OSR1, OVOL1, PAX9, PBX4, PDZK1, PEX14, PIAS3, PIDD1, PIK3C2B, PIK3R3, PLA2G6, PLAUR, POGLUT3, POLR3GL, POMGNT1, PPIL3, PPP1CB, PPP1R15B, PRDX2, PSMD6, PTHLH, RANBP9, RCCD1, RFXANK, RIN3, RNASEH2C, RNF115, RPLP0, RSBN1, SETBP1, SLC25A17, SLC25A21, SLC50A1, SMG9, SOX13, SUGP1, SUN2, TBC1D23, TBX3, TCF7L2, TERT, TET2, TGFBR2, THBS3, THOC7, TLR1, TMEM184B, TNFSF10, TNNI1, TOX3, TRIM27, TRIM46, TRMT61B, TRPS1, UBA52, WNT7B, XBP1, ZBTB38, ZC3H11A, ZCCHC10, ZCCHC24, ZFP36L1, ZMIZ1, ZNF703, ZNRF3
Column: EMS84721-supplement-Supplementary_Table_6.xlsx-level_1_target_genes-Table_6a_191_Level_1_predicted_target_genes
Caption: In total INQUISIT identified 191 target genes supported by strong evidence (**Supplementary Table 6**)

Genes (52): ARRDC3, ATF7IP, BARX2, CCDC40, CCNE1, CDKAL1, CREBBP, CUX1, DUSP4, DYNC1I2, DYNLRB2, EBF1, ESR1, FBXO32, FGFR2, FLACC1, FOXI1, GATA3, IGFBP5, INHBB, KCTD1, KLF4, KLF5, KRIT1, MAP3K1, MRPS18C, MYC, NF1, NRIP1, NTN4, OSR1, PAX9, PIAS3, RCCD1, RPLP0, RSBN1, SETBP1, TBX3, TCF7L2, TET2, TNFSF10, TNNI1, TOX3, TRIM27, TRPS1, WNT7B, XBP1, ZBTB38, ZCCHC24, ZFP36L1, ZMIZ1, ZNF703
Column: EMS84721-supplement-Supplementary_Table_6.xlsx-Regions_with_level_1_genes-Unnamed_3
Caption: In total INQUISIT identified 191 target genes supported by strong evidence (**Supplementary Table 6**)

Genes (12): AKAP9, ANKLE1, ATM, BRCA2, CHEK2, EP300, EXO1, L3MBTL3, PIDD1, RIN3, TGFBR2, TLR1
Column: EMS84721-supplement-Supplementary_Table_6.xlsx-Regions_with_level_1_genes-Unnamed_5
Caption: In total INQUISIT identified 191 target genes supported by strong evidence (**Supplementary Table 6**)

Genes (80): ADAMTS15, ADGRE5, AKAP1, ALS2CL, ANKRD34B, ANO8, APOC1, ATG10, BAG3, BRCA1, CAMP, CCDC170, CCDC38, CCDC87, CCDC91, DCBLD2, DCPH1, DNASE1, DRAP1, FBLN5, FBXW12, FNDC3B, GAL, GSE1, GTPBP10, HMOX2, HRK, HSPA4, IRX4, IYD, KIF7, KLF4, KLHDC4, KMT5B, L3MBTL3, MAP3K20, MDM4, MEFV, MIEF1, MIER3, MTHFD1L, NBEAL1, NBPF10, NIBAN3, NXNL1, OLA1, PIK3C2B, PPIL3, PPP1CB, PPP1R12B, PRUNE1, PTGER1, RANBP9, RARA, RBM11, RFXANK, RMND1, RNPEP, RPS23, RTBDN, SCYL1, SETD9, SIRT5, SLC38A10, SMIM7, SOX13, SPC24, STIP1, SUGP2, TFPI2, THOC5, TMEM69, TRAPPC2L, TRIR, TTC7B, UBE2T, VANGL1, ZHX2, ZMIZ1, ZNF283
Column: EMS84721-supplement-Supplementary_Table_5.xlsx-CCVs_eVariants_normal_breast-Unnamed_9
Caption: overlapped credible eVariants in 128/205 (62%) signals in at least one of the datasets (**Supplementary Table 5A-B**)

Genes (125): ADAMTS15, ADCY3, ADIPOR1, AMDHD2, ANKFN1, ANKRD34A, ANO1, APOBEC3B, ARRDC3, ATG10, ATP5F1A, B3GNT4, BORCS8-MEF2B, C11orf65, C3orf49, CAPNS2, CASKIN1, CCNF, CD2, CD58, CES1, CFAP251, CIB4, COL1A2, COX11, CYP51A1, DCPH1, DHRS3, DNASE1, DYNLRB2, ELOVL7, ERGIC2, FGF10, FIBP, FLACC1, FSCN2, GAD1, GATAD2A, GCAT, GHR, GORASP2, GPBP1L1, GTPBP1, HAUS8, HAX1, HCFC1R1, HSPA4, HTRA1, ID4, IFI30, IFT172, IGSF21, INSL3, IRX6, JADE2, KAT5, KISS1, KLHDC7A, KYAT3, L3MBTL3, LIX1L, LRATD2, LRRC14B, LRRC2, LRRC8B, LSM11, MACROD1, MDC1, MED21, MEOX1, MEP1B, METTL5, MRPL23, MRPS18C, MRPS30, NCOA1, NEBL, NEK10, NMNAT1, NPTXR, NSMCE2, NTAQ1, NUDT17, NUP42, PAIP1, PALM3, PCBD2, PDPK1, PITPNB, PKD1, PLA2G6, PLEKHF1, POLR3GL, PTPRK, RASA4, RBL2, RBMXL1, RCCD1, RELL1, RETREG1, RGS17, RIN3, RPS23, SAMD9, SCARA5, SCTR, SETBP1, SOX4, SUDS3, SULT4A1, TBC1D16, TBC1D24, TBC1D31, THBS3, TMPRSS6, TRIM32, TRIM46, TRIP6, TRMU, TRPT1, TTLL12, ZNF500, ZNF506, ZNF714, ZNF75A
Column: EMS84721-supplement-Supplementary_Table_5.xlsx-CCVs_eVariants_breast_tumour-Unnamed_9
Caption: overlapped credible eVariants in 128/205 (62%) signals in at least one of the datasets (**Supplementary Table 5A-B**)

Genes (28): AKAP9, ANKLE1, ATM, ATXN10, ATXN7, BRCA2, CASP10, CBX8, CCDC91, CHEK2, DCLRE1B, EXO1, HELQ, KLHDC7A, L3MBTL3, LRRD1, LSP1, MCM8, MTMR11, NPAT, OR2B3, PHLDA3, PIDD1, POGLUT3, RIN3, RUMY3, SGCE, TLR1
Column: EMS84721-supplement-Supplementary_Table_5.xlsx-CCVs_Coding-Unnamed_26
Caption: overlapped credible eVariants in 128/205 (62%) signals in at least one of the datasets (**Supplementary Table 5A-B**)

Genes (107): ABHD8, ACO2, ADAM29, ADCY3, AKAP9, ANXA13, APOBEC3A, APOBEC3A_B, ASTN2, ATAD5, ATG10, ATM, ATXN7, C11orf65, CCDC12, CCDC170, CCDC88C, CCDC91, CDKAL1, CDYL2, CFLAR, CHEK2, CHST9, CLK1, CMSS1, CNTD1, COL8A1, CUX1, CYBRD1, CYP51A1, DNAJC1, DNMT3A, EBF1, EFR3B, ELL, ESR1, EXO1, EXPH5, FGFR2, FILIP1L, FTO, GAREM1, GATAD2A, GCDH, HELQ, HSPA4, HYCC2, ITPR1, KCNN4, KCTD1, L3MBTL3, LGR6, LRRC41, LRRD1, MAP3K1, MAST1, MAU2, MDM4, MRPS18C, MRPS30, MRTFA, MSI1, NDUFA13, NDUFB3, NEK10, NRIP1, PAX9, PDE4D, PEX14, PIDD1, PIP4K2A, PLA2G6, POGLUT3, POLR3C, PRC1, PSMD6, RAD51B, RANBP9, RCCD1, RIN3, RNF115, SETBP1, SGCE, SLC25A21, SLC6A18, SLC6A19, SSBP4, STXBP4, SUGP1, TCF7L2, TENT5C, TERT, TET2, TGFBR2, TLR1, TM6SF2, TNFSF10, TRIM27, TRIM46, TTC28, VPS33B, WDR43, YJEFN3, ZBTB38, ZC3H11A, ZFPM2, ZMIZ1
Column: EMS84721-supplement-Supplementary_Table_5.xlsx-CCVs_splicing-Unnamed_25
Caption: overlapped credible eVariants in 128/205 (62%) signals in at least one of the datasets (**Supplementary Table 5A-B**)

Genes (366): ALX3, ATF4, ATF7, BARHL2, BARX1, BATF3, BCL6B, BHLHE22, BHLHE23, BHLHE40, BHLHE41, BSX, CDX1, CDX2, CEBPA, CEBPB, CEBPD, CEBPE, CEBPG, CENPB, CLOCK, CREB1, CREB3, CREB3L1, CTCF, CUX1, CUX2, DBP, DLX6, DMRT3, DUX4, DUXA, E2F1, E2F2, E2F3, E2F4, E2F6, E2F7, E2F8, EBF1, EGR1, EGR2, EGR3, EGR4, EHF, ELF1, ELF3, ELF4, ELF5, ELK1, ELK3, ELK4, EMX1, EMX2, EN1, EN2, EOMES, EP300, ERF, ERG, ESR1, ESR2, ESRRB, ESX1, ETS1, ETV1, ETV2, ETV3, ETV4, ETV5, ETV6, EVX1, EVX2, FEV, FIGLA, FLI1, FOS, FOSL1, FOSL2, FOXA1, FOXB1, FOXC1, FOXC2, FOXD1, FOXD2, FOXF2, FOXG1, FOXH1, FOXI1, FOXL1, FOXM1, FOXO3, FOXO4, FOXO6, FOXP1, FOXP2, FOXP3, GATA2, GATA3, GATA5, GBX1, GBX2, GCM1, GCM2, GLI2, GLIS1, GLIS2, GLIS3, GMEB2, GRHL1, GSC, GSC2, GSX1, GSX2, HES5, HES7, HESX1, HEY1, HEY2, HIC2, HINFP, HLF, HMBOX1, HNF1A, HNF1B, HNF4G, HOXA10, HOXA13, HOXA2, HOXA5, HOXB13, HOXB2, HOXB3, HOXC10, HOXC11, HOXC12, HOXC13, HOXD11, HOXD12, HOXD13, HSF1, HSF2, HSF4, ID4, INSM1, IRF1, IRF2, IRF7, IRF8, IRF9, ISL2, ISX, JDP2, JUN, JUNB, JUND, KLF13, KLF14, KLF16, KLF5, LBX1, LBX2, LEF1, LHX2, LHX6, LHX9, LMX1A, LMX1B, MAFF, MAFG, MAFK, MAX, MEF2A, MEF2B, MEF2C, MEF2D, MEIS1, MEIS2, MEIS3, MEOX1, MEOX2, MGA, MIXL1, MLX, MLXIPL, MNT, MNX1, MSC, MSX1, MSX2, MTF1, MYBL1, MYBL2, MYC, MYF6, MZF1, NEUROD2, NEUROG2, NFATC2, NFATC3, NFE2, NFIA, NFIC, NFIL3, NFIX, NFKB1, NFKB2, NFYA, NFYB, NHLH1, NKX2-3, NKX2-8, NKX3-2, NKX6-1, NKX6-2, NOTO, NR2C2, NR2F1, NR2F2, NR3C1, NR3C2, NR4A2, NRF1, NRL, OLIG1, OLIG2, OLIG3, ONECUT1, ONECUT2, ONECUT3, OTX1, OTX2, PAX1, PAX3, PAX4, PAX5, PAX7, PAX9, PBX1, PDX1, PHOX2A, PITX3, PKNOX1, PKNOX2, PLAG1, POLR2A, POU1F1, POU2F1, POU2F2, POU3F1, POU3F2, POU3F3, POU3F4, POU4F1, POU4F2, POU4F3, POU5F1B, POU6F2, PPARG, PRDM1, PROP1, PROX1, PRRX1, RARA, RAX, RAX2, REL, RELA, REST, RFX2, RFX3, RFX4, RFX5, RHOXF1, RORA, RREB1, RUNX2, RUNX3, RXRB, RXRG, SCRT1, SCRT2, SHOX, SIN3A, SMAD3, SNAI2, SOX10, SOX21, SOX4, SOX8, SOX9, SP1, SP2, SP3, SP4, SP8, SPDEF, SPI1, SPIB, SPIC, SREBF1, SREBF2, SRF, SRY, STAT1, STAT3, TBP, TBR1, TBX1, TBX15, TBX19, TBX2, TBX20, TBX21, TBX4, TBX5, TBXT, TCF12, TCF3, TCF4, TCF7L2, TEAD1, TEAD3, TEAD4, TEF, TFAP2A, TFAP2B, TFAP2C, TFAP4, TFCP2, TFE3, TFEB, TFEC, TGIF1, TGIF2, THAP1, TP53, TP63, TP73, UNCX, USF1, USF2, VAX1, VAX2, VENTX, VSX1, VSX2, XBP1, YY1, YY2, ZBED1, ZBTB18, ZBTB33, ZBTB7A, ZBTB7B, ZBTB7C, ZEB1, ZIC1, ZIC3, ZIC4, ZNF143, ZNF217, ZNF263, ZNF354C, ZNF410, ZNF740
Column: EMS84721-supplement-Supplementary_Table_4.xlsx-TF_motif_enrichment-Unnamed_1; EMS84721-supplement-Supplementary_Table_4.xlsx-TF_presence_at_MCF-7_H3K4me1-Unnamed_1
Caption: 30 motifs, from eight transcription factor families, with enrichment in ER-positive CCVs (FDR 10%, **Supplementary Table 4A**)

Genes (85): AHR, AR, ARNT, ATF1, BRD4, CEBPB, CREB1, CREBBP, CTBP1, CTCF, DPF2, E2F1, E2F4, EGLN2, EGR1, ELF1, ELK1, EP300, ESR1, ESR2, ESRRA, EZH2, FOS, FOSB, FOSL1, FOSL2, FOXA1, FOXM1, GABPA, GATA3, H2AZ1, HCFC1, HDAC2, HIF1A, HOXB7, JUN, JUNB, JUND, KDM5B, MAX, MYC, NR1D1, NR1D2, NR1H3, NR2C2, NR2F1, NR2F2, NR3C1, NR4A1, NR4A2, NRF1, NRIP1, PBX1, PGR, PML, POLR2A, PPARA, PPARD, PPARG, RAD21, RARA, RARG, REST, RORA, RORC, RXRA, RXRB, SIN3A, SP1, SPDEF, SRF, STAT3, TAF1, TCF12, TCF7L2, TEAD4, TFAP2C, THRA, TOP2B, USP7, VDR, XBP1, YAP1, ZBTB11, ZNF217
Column: EMS84721-supplement-Supplementary_Table_3.xlsx-Genomic_Features_Enrichment-Unnamed_1
Caption: of 622,903 variants excluded as credible candidates in the same regions (Supplementary Figure 1A, **Supplementary Table 3**)

Paper: PMC6974400 (part 4 of 4)
